Source: Rummagene, which extracts columns of genes from supplementary tables. Genes are given as human symbols even where the study used another organism, and not in the table's order.

Genes (6): CRP NPPB GAPDH CCL2 IL6 LCN2
Column: srep27493.nxml--Forward_Reverse
Caption: 30 sec, and PCR was done for 40 cycles. PCR primers are shown in **Table 3**  RT-PCR Forward/Reverse (F/R) Primers SequencesBNPTGF-βTNF-аMCP-1Cys-CNGALа-SMACRPIL-6IL-1βGAPDH

Paper: PMC4899735
